Source: Rummagene, which extracts columns of genes from supplementary tables. Genes are given as human symbols even where the study used another organism, and not in the table's order.

Genes (11): CCL7 CXCL2 CXCR2 GAPDH JAK2 CXCL3 CCL5 CXCL1 STAT3 CXCR3 CCR2
Column: v1.xml-Table_1-Gene

Genes (10): HSP90AA1 JAK2 MAPK8 TNF IL6 TLR4 MAP2K1 JAK1 GSK3B STAT3
Column: v1.xml-Table_2-Protein

Paper: PMC13523874
